Source: Rummagene, which extracts columns of genes from supplementary tables. Genes are given as human symbols even where the study used another organism, and not in the table's order.

Genes (20): APC, BCL2, CCND1, CCND2, CCR5, CDK4, CUL4A, GRIK1, HNF4A, IGF1, IGF2, IL2, LARP7, MB, MYC, PTEN, SLC22A12, SUZ12, TIMM9, TLR4
Column: JMV-90-255-s001.doc-1-GeneSymbol
Caption: Table S1. Sequences of primers used for real‐time PCR. Table S2. Some predicted target genes of differentially expressed miRNA  Click here for additional data file

Paper: PMC5763324
